Paper: PMC4592753
Source: Rummagene, which extracts columns of genes from supplementary tables. Genes are given as human symbols even where the study used another organism, and not in the table's order.

Column: 13058_2015_642_MOESM2_ESM.xls-Mini_Cancer_Genome-SureSelect_Cancer_mini-genome
Genes (1944): PPARD, CD47, LATS2, INPP5D, DNAH9, CNTN6, NRG3, WNT7A, GRK4, PRKAR1A, PAGR1, MAPKAPK5, EYA4, GAS1, RARB, VHLL, PPP2R5B, RFC4, MAP3K8, KRTCAP3, CASP10, NPR2, PPP1R3B, FGF8, CILK1, BACH1, BRD3, PTPRS, HIF3A, XRCC3, RRAS, KAT6B, NFKBIE, HSP90B1, NPHP4, PKD1, ANAPC1, GADD45A, NBN, TLR4, WASL, FZD1, MAST1, EXOC4, FOXO3, PARP3, PIK3CG, SNX4, FOXC2, GNG12, PLCG2, PIN4, TRAF1, STK39, BMP10, CAMK2B, CCNB3, JUP, PRKAG1, MYLK, ATR, GRB2, GUCY2D, HASPIN, SGO1, WNK4, MAP3K10, HAT1, ADAMTS15, SLC60A1, ID1, TTBK2, SIAH1, SPAG5, COX7A2L, FST, PROC, STK36, BMP1, EIF4A2, ANAPC13, SOCS3, ANAPC5, MAPKAPK2, PHOX2A, PPM1D, TRIM28, SOCS4, DAPK3, SIN3A, PRKCA, SCEL, DAAM1, LNX1, WNT16, CDKN2C, FGF16, ERCC1, SCYL3, CER1, IL1R1, FANCC, SHC2, CCND2, PIK3R2, CALML6, EPHB1, CSNK1G1, SP1, ARRB1, MMP7, CD40, BMPR1B, SGO2, WNT2B, H2AX, DUSP1, MAP4K2, PPP2R5C, KDM4C, RAB23, PYGM, CAMK1G, CTBP1, TWIST1, GATA3, PTCRA, PPP2R5A, PRDM6, KREMEN2, FGF22, VRK1, RHO, KMT2E, INPP5K, CAB39, COQ8A, TRAF3, CDKL4, IGFBP3, JADE3, KSR1, CDK11A, ARIH2, TCF7, GUCY1A2, MOS, MCF2L2, RIPK3, ADGRB1, DCLK1, PIP4K2A, P2RX7, CLK3, RIPK2, MERTK, E2F3, KIT, ROS1, IGF1, VEGFB, TWF1, SETD4, KSR2, LRP5, PRKDC, STK33, CREB3L2, PLK1, MAPKAPK3, MCC, FGF4, CHRM1, IPMK, ORC4, MDM2, DSTYK, NEK5, NOS3, NOSIP, ANK2, TGFB1, KDM3B, EPHA2, FLOT1, PRKACB, MAPK3, NRK, BMP8B, ILK, NCOR1, KITLG, KDM2B, DGKQ, BLK, SHC4, EIF2B5, ABL1, ALKBH3, MAD2L1BP, FGF18, NTRK1, PIK3C2B, PTPRR, CERK, NKD1, SLC2A4, WT1, EPS8, IGFBP2, SMAD6, ZNF703, PPP1R3A, SDHD, ANKRD29, LEFTY1, HUNK, NUMBL, FZD8, STAT5A, ASH2L, TNFSF10, CUBN, BMP15, LRRK1, TRIB2, TRAF6, EIF2AK2, NRBP1, ZBTB17, IQCB1, EPHA6, MSH3, ARPC4, MAP4K4, TPR, MST1R, ATM, SOCS1, MAPK1, STRADA, STK3, SESN2, ITGAV, DGKD, GRK1, NFATC4, MARK1, INPP4A, DGKE, MYCBP2, ADCK5, NCOR2, MPL, SSTR5, GALNS, WNT7B, PLD1, LGR5, DUSP9, CALML3, LRRK2, TNKS, NEK7, SMAD4, FANCG, IL12RB1, UTY, SH2D7, ORC5, MSN, PPP1CA, PCK2, MAP4K1, PPARGC1A, RFNG, PMAIP1, IP6K2, TSPYL5, ESR1, PHF8, TOP2B, NPM1, RCHY1, TENT4A, ADAM17, FGF20, INHBA, JAG1, DNAH11, ARFRP1, GRK5, EXT1, EPCAM, EXT2, ARPC5, RAX2, SSBP2, DMPK, CDKL2, PMS1, TSSK2, RAC2, RHOA, KDM8, CAMK2G, CAB39L, CDC16, CDC26, AXIN2, EML4, JUN, SMYD2, BDNF, EZH1, PRKAG3, MGST1, SMAD1, SETD2, PBK, FGF3, MAP3K12, DDR2, CCNA2, FANCF, CUL2, COMP, KRT71, UBE2C, ITGA2, CSNK1D, AAK1, BIRC5, CDC6, RAP1GAP, NOS2, MCM8, MAPK7, NFATC3, PI4KB, XIAP, DTX3, ATRX, TP53BP1, MAPK13, RASSF1, MRAS, STK24, BCL2, CENPA, LAMTOR5, FLT3LG, CD109, TRAF4, IL6, ELOC, MAD2L1, ARHGEF39, BARD1, RAD21, CCR7, SESN3, CCNA1, RBPJL, CXCL8, NFKB2, KAT5, MKNK2, CSMD1, TOE1, EHMT1, UBE2B, YME1L1, SFRP1, XPNPEP3, UHMK1, ACKR1, MTAP, EZH2, KIF3A, PI4K2A, JADE2, BMP5, FGF5, NUF2, KDM5C, PIM2, GDF6, CDKN2D, KRTCAP2, KDM3A, RASA1, TFG, IP6K1, PTPRU, CDH3, MAPK12, DUSP7, TRIB1, LEF1, ROR1, BIRC3, PTTG1, EVL, HBEGF, HSPA1A, PPM1A, ZNRD2, RXRA, PIK3R4, SPINK8, PRKAG2, PPP2R1B, TRIM33, DCC, USP17L2, IDH1, FANCD2, BMP8A, TLR3, TYRO3, IGF2, PRDM4, IGF2R, DYRK1B, CSF1, DUSP2, HDAC3, PPP1CB, KDR, FBXL14, TCF3, WNK2, SPC25, CRKL, RFC2, SHOX, MED12, UQCRC2, RUVBL1, HGF, DAAM2, SIK2, RFC5, WNT3A, MAD2L2, IP6K3, GADD45G, RAF1, E2F1, RAD9B, LZTS2, CDH1, RPA4, TNK1, HK3, OBSCN, KDM5D, PKN2, ACVR2B, SYMPK, TRIP10, VEGFC, ENDOD1, GADD45B, DYRK3, CDC42BPG, RAD9A, RAC1, INSRR, PLCZ1, FGF12, CFL2, CLK2, SNTB1, LAMB3, PLD6, ID2, SLC2A1, SHC3, FZD7, FGF21, TLK2, BORA, DKK1, RANBP2, DAXX, SSTR1, MYO3A, TTC8, TSSK1B, CSNK2A2, ERBB4, PIK3C2G, TTBK1, PSKH2, PKHD1, MYLK2, CUL1, FASLG, PLK2, UMPS, THBS2, FGF17, MAP2K2, ASXL1, EGF, ULK1, CASP6, PDGFB, KAT7, TTK, WHR1, KDM4A, NUAK1, TLL1, EPAS1, NR4A1, FGFR3, NKX2-1, PARP12, CAPN2, RAP1B, PMS2, TGFBR2, FAT3, L3MBTL1, HSPB1, CD14, GATA2, BCKDK, ERBB2, PHKA1, FGF1, PRKCQ, CSF2RB, FYB1, DVL3, ITPR2, TYMS, APC2, MASTL, CALML5, WNT9A, TNFRSF10B, SUFU, PTGS2, AIFM2, NTHL1, NEMF, BMP7, CCNE2, NOTCH2, ALPK3, HSP90AB1, SORBS1, ARNT, SETD1B, PARP14, ZNF668, PNCK, SEPTIN9, TIRAP, RPS6KA3, ERCC4, SGK2, IGFBP5, STK38, TYK2, EIF4EBP1, PTEN, SMYD4, DMAC2L, NRAS, CHIC2, RPTOR, SIK3, FZD9, CIB2, WNT3, TCF4, CSK, EIF2AK3, KALRN, LAMB2, SKP2, SMYD3, INHBC, ASH1L, SGK1, WDR75, TESK2, GDNF, NUP98, NEK2, BUB3, COA8, ORC6, TCF7L2, UCK2, RASGRP1, DTX1, GDF7, HRAS, CTNNBIP1, PHIP, TNFRSF1A, HCK, BBS9, GAK, PTPRF, PTPN14, EGLN2, RPGRIP1, FOSL1, ERN1, NEK3, SMO, BBC3, DDX23, USP39, COL4A4, CNKSR1, CTBP2, GMNN, FLNA, PRKCE, TRIB3, RIOK2, MCL1, PDGFRB, PXN, PIP5K1B, TICAM1, UPF1, TAOK1, CDON, TAF1, FGF6, PLCXD1, NDP, CDC20, PPP3CC, MAPK4, TLR2, IRAK4, KMT2C, KAT6A, NPR1, CDK10, FLNB, ITGB1, PRKACA, CDK15, CDKN1A, CSNK2A1, BCL2L1, DKK2, RIPK1, WNK3, TSC2, EIF4E1B, TOP1, CDC27, RRAS2, CHRD, ENDOG, RAD50, PRPF4, DFFA, PPP3R1, PRKX, KDM5A, SMAD5, CACYBP, CDKL5, FANCE, CDKL3, PHKB, NEDD9, DDIT4, NF1, PRP4K, PIDD1, ORC1, MAML1, SETDB1, FGF2, HSPA2, GUCY2C, SESN1, MAP4K5, GAB1, EIF4B, RPS6KC1, CDC7, AMH, CDC73, CDK7, PRKCD, ELK1, ABL2, PRKAA2, PIK3R6, GABRA6, FES, ULK3, CLSPN, PRDM7, RRM2, DYRK1A, MAP2K6, AKT1, ZAP70, ITPK1, INHBE, CSF3R, ARAF, TGM3, RPRM, RALB, DPP4, TNFAIP3, TOPBP1, DSCAML1, BCL2L11, HK2, WNT11, DLL1, IFT57, GSK3B, FZD5, REEP5, CCNE1, PAK4, RASA2, STAT3, SNX25, CARM1, GRAP2, PTPN3, MARK4, BMP2K, PCBD1, FLNC, CSNK1A1, BTRC, JAG2, SPINK9, PIKFYVE, RHOC, MRE11, SMG1, KRAS, IGFBP1, PPP2CA, NFATC1, PRKAR1B, MINK1, EGFL6, IRS2, ANAPC10, TSSK4, USP9X, KREMEN1, EPHA1, FOXM1, NFKBIA, PPP2R5E, PLCG1, E2F7, CSNK1E, MAPK11, RXRB, STK4, NTRK3, CXCL12, DUSP16, ELF4, SSTR3, ESPL1, CSNK1G3, SOCS2, PSEN2, COL4A6, INVS, CIT, IGF1R, RAD51, BAD, PRKCZ, RPS6KB2, CTNNA2, FRK, EFNB1, GDF5, RXRG, SPINK1, TP53BP2, PTK2, CXXC4, PARP8, PKN3, RFC1, NUAK2, PITX2, KNTC1, MAP3K5, E4F1, FZD6, CITED1, PTPRJ, CRK, RB1, RUNX1T1, HAPLN1, PHKG2, TTN, STAM, MSH2, FGF7, NEK6, BMPR1A, ACVR1B, PTPRA, BMP4, BMP6, IRAK1, RRM2B, CALM3, EREG, PIP5K1C, MKNK1, PDGFRA, AR, SPRED1, PERP, MAPT, BRIP1, VANGL2, DTX4, JARID2, SOX17, LTK, IL1RAP, STOML3, NKX3-1, TECTA, NFAT5, NOTCH1, FGR, CLK1, FZD4, AXIN1, NUMA1, WNK1, CTNNA3, TRAF3IP2, STK38L, TLR5, CDC25B, IPPK, CDKN2A, OFD1, RMI1, RASGRP3, PI4KA, ERCC2, FGF10, HES5, CARD9, DUSP8, RASGRP2, DNAH5, EPHB3, USP24, MGMT, MLST8, CNTN4, ULK2, RAD54L, CLTC, OXSR1, IHH, MTOR, HNF1A, PIK3R3, BTC, LMTK1, TP63, AIMP2, CDC25C, TBL1X, STAT5B, BAIAP2, KLK3, PKDCC, ZYX, INS, RBX1, RPS6KA6, MAP3K14, PRKD1, PIK3CB, BIRC2, CDC23, COQ8B, FLT3, CYS1, CDC14B, MBIP, SLC26A1, CTNNA1, MELK, MCM4, GLI3, TOPORS, ERO1A, ZEB2, CHD8, CDK1, PIAS2, MAPK6, FBXW11, BAX, KIF11, BBS4, MYC, MAPK9, SMAD9, TBX3, CDKL1, MDM4, FGFR1, BBS2, NSD1, CAMK1, WNT6, ADGRB3, CDK2, PML, CDK13, HSPA1L, MLH1, TSHR, PTPN13, AIFM1, TEK, IFT38, ORC3, ERGIC3, TGFBR1, CDC42, PTPN7, ERCC6, STK35, TNFRSF10D, PPP2R1A, ANAPC16, RBBP4, SETD6, MAX, EGLN1, CYLD, PLCB2, DUSP6, RAET1L, ACTR2, JAK3, STMN1, TRAF5, KRT20, TP53I3, LMTK3, MARK2, NKD2, KCNE1, HAUS3, DNAAF11, PKNOX1, ALPK2, STK31, CDK18, TRADD, SRPK1, LRP6, GSTP1, SRM, SFRP2, MAP3K15, LRP2, WNT10B, FARP2, DCLK3, RASA3, PPA2, SRSF6, BRCA1, SUV39H2, HDAC8, EGR1, LAMA3, STK17B, ARL13B, SMARCD1, PIAS3, SIK1, JMJD1C, HDAC1, NEK8, ZNF217, FYN, TESK1, TNK2, SETMAR, TAOK2, PRDM2, PSENEN, NCK1, MAPK15, FLT4, NEK1, CDT1, PRKCH, JUND, PTK7, RSPO1, ELK4, PIP5KL1, TLR9, PARP15, FRZB, FGF13, EPHA8, DNAI1, MUSK, TRPM6, RELCH, PLA2G2A, STAG2, HSF4, HSPB8, PRICKLE1, LAMC3, DOT1L, EIF3J, AMHR2, WASF2, PARD3, TLK1, ABCA1, CLDN1, PARP9, GSX2, WNT4, ATF2, NSD2, SERPINE1, ACVR2A, LAMC1, PCNA, AURKB, SFRP4, PRCC, GNAS, HDAC2, SLK, PYGL, MAP2K1, CENPE, CDKN1C, CCNH, CFLAR, ERCC6L, PTK6, GLI1, MITF, LRP2BP, SNAI2, CAMK2D, OSR1, SOS2, ECSIT, CYCS, PKN1, CDCA8, FGF19, CLIP1, SIN3B, SSTR4, PAX8, HIF1AN, STEAP3, WNT1, FOS, MAST4, ADCK1, FAS, ROR2, MAP4K3, NOG, NLK, ID3, DMAP1, KDM1A, FASTK, PIP4K2C, MAST3, FRAT2, SETD1A, RAPGEF4, ADCK2, RIPK4, ORC2, CASP5, IRS4, PIP5K1A, PDK3, RAVER2, TMEM67, MAD1L1, ANKK1, KMT5C, NF2, BMX, EI24, MYCN, ETS1, TNF, TAB1, ITK, PCK1, EXO1, PRICKLE2, CASP9, CAD, PHKG1, DLL4, LMTK2, FH, MCM6, GUCY2F, BUB1B, ALK, ULK4, CDK16, RASSF5, TNFRSF8, TFDP2, PAK6, SYK, LCK, RBL2, STKLD1, ITPKA, KMT2A, RYK, SOST, MECOM, IL6ST, RUNX1, PTPN1, XPC, DDR1, RASGRF1, CDK5, PARP10, MAP2K3, RALGDS, AGK, SUV39H1, FGF9, DLL3, GTSE1, SENP2, PHF2, DUSP10, DIP2C, PTK2B, LAMA2, SPEG, RELB, CCNB2, PPP2CB, XPA, VEGFA, EPHA7, DCLK2, IFT88, PIK3C2A, LIMK1, SREBF1, CAMKV, DUSP14, TENT4B, LAMB1, IFT172, PLK4, ALPK1, HK1, BBS5, AMER1, SGK3, CRLF2, RPS6KA4, ITCH, SPHK1, PDK2, DGKH, TGFB2, RAPGEF2, FOXO4, EPHA10, PTPRT, ACVR1C, SPTBN2, RPS6, STYK1, COL1A1, DNLZ, MAML3, JAK2, GSK3A, KMT5A, MCM5, NPHP3, ZFYVE9, STK40, ELOA, RAET1E, PARP11, DVL2, ICAM4, PINK1, BRSK2, GRK7, PDIK1L, TSPYL2, PSKH1, ELF3, HSPA6, MAK, JMJD6, FLT1, ANAPC4, ANAPC2, ZFYVE16, MAP3K3, MKRN2, CD248, TAOK3, BUB1, EPHB4, MMP9, ROCK2, PIK3CA, GATA1, CREB1, WNT5A, IKBKB, CDKN1B, LAMA4, ICAM1, PRKCB, EIF2AK4, FOXO1, IFT81, PRKG2, FER, SNRK, PPP1R13B, PHOX2B, MEN1, TP53, IRF3, TOP3B, JMJD8, RBBP5, CBLB, ELOB, PTPRN2, PRKG1, TRIM77, DGKA, PYGB, WEE2, VBP1, FZR1, BTK, TRIM24, CIRSR, HSPA8, UHRF2, COL14A1, RPGRIP1L, ERCC5, SMARCE1, NRBP2, GPR141, RASGRF2, MUTYH, WNT10A, DGKI, PYGO2, KDM1B, JADE1, CCND3, CDK6, BRCA2, RAPGEF1, CHD3, PTCH1, E2F8, MARK3, TRPM7, SEC31A, MMP2, RALBP1, GCK, CDC42BPB, KAT2B, TPM3, OGG1, TEX14, PLXNB3, SPDL1, CSF1R, TEC, ANAPC7, SDHB, TPX2, MAPK10, CASK, MKKS, FZD10, AKT2, NCOA4, MMP1, KRT73, KDM5B, STK16, PLCB4, SNW1, CHD5, SRMS, PTN, RFX2, ELK3, EPHA4, PTPRD, KIF1B, CTNNB1, PPP2R5D, ASPSCR1, GMPS, CASP2, GYS2, PPP1CC, SHISA5, HIPK1, APC, AXL, BAG2, DVL1, INPPL1, ATF1, ZBTB16, GYS1, PPP3R2, CASP1, EIF2AK1, MAP3K19, SNAI1, CHEK1, ARL4C, EP300, STAT1, KDM4B, PRKN, SSTR2, PIK3R1, PPP3CA, SETD5, HSPA1B, MXI1, NDC80, NTF3, EPHB6, PDGFRL, DAPK1, FRAT1, KAT2A, PIK3CD, RNASEL, BAP1, TSPAN8, TLR1, HIPK4, FGF14, FGF23, CARS1, INHBB, PARP16, MAP3K2, CCND1, SCYL1, PKD2, ALMS1, HDAC6, TBK1, SMYD5, ZMAT3, RELA, CASP8, NOTCH3, RICTOR, PHLDB2, NOTCH4, CEBPA, KDM4E, CCBE1, MXD1, SSBP1, EHMT2, PASK, B9D1, MAP3K9, VHL, DUSP3, HDAC10, KIF3B, WRN, TIE1, GRK6, SBK1, PLCB3, KDM7A, JMJD7-PLA2G4B, RAC3, CASP7, CCNG1, SLC29A1, NRG1, ERN2, PARP1, FGFR4, ADORA1, SH2D2A, MAPK14, MAP2K7, HES1, SHC1, MYD88, VEGFD, RASGRP4, ODC1, GNAQ, EPHA5, ARRB2, PIM3, ARPC3, NCK2, PSMC4, DUSP5, SCYL2, CAMK1D, NCSTN, REL, MAP3K6, MACROH2A2, ERCC3, ATP8B1, DGKB, LAMB4, SMARCA4, ATF4, SPINK5, GRK2, NODAL, PPP5C, RRM1, FANCA, LAMA5, IDUA, TNFRSF10C, PTPN6, ACKR3, SMARCB1, DFFB, BRSK1, PIM1, MAML2, FBXW7, SPI1, MACC1, KDM6B, RNF220, MATK, CCNB1, PDGFA, PRKAA1, SMAD2, PRKAR2B, BRD2, PIAS1, EPHA3, DHH, PRKAB1, RBPJ, H1-5, E2F4, HDAC9, CHUK, MYCL, JAK1, RARA, SFN, FGFR2, SRF, CCDC6, SERPINB5, AIP, PARD6A, RPA2, INCENP, HNRNPH2, NFKB1, IKBKE, APPL1, ALKBH1, FADD, SMC1B, EIF4E, DYRK4, PI4K2B, PDE3B, LEFTY2, PAK3, MCM2, INSR, CD82, ASAP1, DDB2, DLK1, PLK3, BCL2L2, IDH2, RAPGEF3, FOXC1, PRKD2, PLCXD3, PRKAR2A, RAD52, EFNB2, PRKD3, ELP1, RFC3, MAST2, BRDT, GLI2, SPC24, MAP2K4, NRG2, ETFA, DAPK2, ADAMTSL3, STK25, TSSK6, SPHK2, TNKS2, PGF, PPARG, CALM2, DNAAF1, BMP2, LIMK2, FASN, PPP1R3D, IL3RA, STK32C, CKS1B, FGF11, PGPEP1, BCR, WTAP, SBK2, ERBB3, CAMK2A, PAK2, ARL6, CXCR4, BCL6, DGKZ, TBL1XR1, FKBP1A, EGLN3, HDAC7, FZD2, STK32B, CIC, CEP290, GRK3, ITGA6, PIK3C3, NOSTRIN, LAMA1, ADAMTS18, ITGA3, LTBP1, SOS1, FOXL2, PTCH2, NRG4, DPP3, TOP2A, CAPG, MED12L, ANAPC11, IFNG, HIPK3, MAPRE1, PHKA2, TSSK3, TFDP1, ALKBH2, SETDB2, PXK, RPGR, HHIP, CAMK4, CHEK2, PPM1B, CLSTN1, TNFRSF10A, CBLC, NTRK2, MET, TSC1, DTX3L, HDAC4, ANK1, TBCK, HDAC11, CDK12, BCL2L14, CASP4, WIF1, ITGAE, MAP3K4, ADAM29, PDE4D, MYO3B, BMPR2, PDE3A, CNKSR2, SIX4, FZD3, MCM7, DUSP4, SETD7, PDK4, E2F6, PRDM9, BRAF, PDK1, IRAK2, NGF, MLH3, PLCB1, FARP1, AURKA, HNF1B, SMAD3, MAP3K13, DKK4, AKAP4, FLOT2, COL4A2, ITPKB, WNT9B, BBS7, STK11, LFNG, BLM, SMURF1, PORCN, TNIK, TBL1Y, MAPK8IP2, SETD3, PRKACG, HABP4, SGCB, PPP1R3C, KIFAP3, KAT8, MAP3K7, PTPRG, MCM3, MSH6, FLCN, CHL1, NEK9, PRKAB2, THBS4, APAF1, CDK8, MAPK8IP1, PAK1, VAV2, SH2B2, CDK9, PTPN5, VRK2, TP53RK, NPHP1, CDC14A, VRK3, XPO1, MYLK3, PLCXD2, THBS1, ST13, SSH2, EGFR, SRC, RPA1, RPS6KB1, WNT8A, CCN4, CREBBP, E2F5, PARK7, BOC, CSF2RA, RET, EXOG, KDM6A, MAP3K1, GRB10, PBRM1, ID4, CDK17, STK32A, AREG, EEF2K, NEK10, IL1R2, PKLR, KISS1, MAP2, EWSR1, SRPK3, FAM20C, CSNK1A1L, COL4A1, ACVRL1, MYLK4, EDRF1, RHEB, STK17A, ASCC1, CCR3, TNNI3K, CDK20, NDUFV3, PSPH, DKK3, SFRP5, ITGA2B, BRD4, DDIT3, SMAD7, CASP3, IRAK3, THBS3, CDH20, COP1, DYRK2, SMURF2, CLK4, RPA3, ERC2, PDPK1, JMJD4, KDM4D, ANGPTL4, MAPRE3, MYT1, RPS6KA5, MAP2K5, CAMKK1, SSH1, ICAM3, BCL9, CCNG2, TRRAP, CSNK2B, PKMYT1, PYGO1, SRPK2, VPS16, DGKG, SPINK6, HIF1A, ARID1A, KLHL4, PALB2, CAMKK2, KIF2C, CAMP, FN1, SKP1, PIP4K2B, RPS6KL1, IGFBP4, KMT5B, OPRM1, WNT2, PIAS4, CALM1, CDC45, CBL, PIK3R5, WEE1, SMYD1, DIABLO, RPS6KA2, AKT1S1, ZIC2, MAPK8, CDK19, PPA1, TIPARP, LYN, SMC3, KDM2A, HSP90AA1, NUMB, PAK5, AKT3, CSNK1G2, USP33, TEN1, ACVR1, EDA, TNFRSF1B, APH1A, CDK4, TGFB3, NEK4, RALA, PRKCG, MLKL, PPP3CB, TBX22, TAF1L, WNT8B, TP53AIP1, MUC1, ROCK1, CDK14, DBF4, E2F2, RAP1A, CDC42BPA, SMC1A, TRAF2, RPS6KA1, IRS1, POU2F1, DTX2, CAPN1, TNFSF12, TAB2, TGFA, IKBKG, HDAC5, LATS1, TLE1, TXK, STAG1, YES1, ESCO2, ITPKC, MST1, TRIO, KIF15, TCF7L1, STAT6, WNT5B, STRADB, CDC25A, SPINK7, NFATC2, CDKN2B, XRCC1, EPHB2, USP28, FTO, CSMD3, ICAM2, MAPK8IP3, DCN, ARNT2, PTPN11, MAP3K11, MEF2C, RHOQ, KLC3, HIPK2, AURKC, RBBP8, UBR5, STK10, IQGAP2, TFE3, RIOK1, PSEN1, VANGL1, MVP, MKS1, RNF213, TTLL3, RIOK3, EXOC7, IL18BP, NSD3, NTF4, MYO18B, JUNB, LAMTOR3, NEK11, GNA12, EIF4E2, RBL1, VAV3, LGR6, LAMC2, PRKCI, TP73, SHH, BID, PIWIL1

Column: 13058_2015_642_MOESM5_ESM.docx-0-A_Pathological_Complete_Remission_pCR
Genes (5): HSP90AB1, TP53, TTN, ALMS1, PIK3CA

Column: 13058_2015_642_MOESM4_ESM.xlsx-somatic_variants_proposal2_txt-gene_name
Genes (305): PSPH, PARP9, AMER1, LAMA1, PRCC, NEK7, CDC25B, GTSE1, DNAH9, KIF3A, LAMB1, ACVRL1, BACH1, SPTBN2, SCEL, CDK20, TPR, BTK, PPP1CB, SMAD1, INCENP, TNNI3K, SIN3A, BMPR2, RASGRP3, TPM3, JMJD1C, SMYD2, NOS2, TECTA, COL4A4, MEF2C, RPS6KB1, TLR3, FLNB, LAMC3, TP53, SSH1, MTAP, FN1, KDR, PRKD2, CLSPN, MSH3, DYRK4, RNF213, SIK3, IP6K3, PAK2, MAP3K19, JADE3, CNKSR1, CHL1, RFNG, MST1, PARP14, ID3, IRAK1, E2F3, ATF1, HSP90AB1, PIP4K2C, FANCD2, SETD1B, RPS6KA3, TAOK2, TSSK2, COL14A1, ITGB1, SGO2, KREMEN1, CHRD, NUMA1, LRP2, WDR75, PTEN, ROCK2, PIK3CB, ITPKC, WNT3, MAP3K6, GLI3, PCK1, LRRK2, KSR1, DGKZ, COL3A1, NKD2, VEGFB, DMPK, SOS1, COL4A6, ROCK1, TRIB1, TRRAP, PRKAR1B, IRF3, SP1, MAP3K15, AREG, RXRG, ARNT, AKAP4, APAF1, PRKCZ, MAP2K7, NF1, FGFR3, MRE11, VRK3, NEK1, OBSCN, CSMD3, ARID1A, GMPS, ALMS1, BOC, MAP2, MYO3A, PMS2, TEX14, PLCB2, BMX, CDC42, GDF5, BRSK2, ALPK1, STK40, FAM20C, FBXW7, PIM2, MAP4K4, HSPA8, SMG1, EPHB4, STAG2, EIF2AK4, KDM5C, PPP2R5C, EIF2AK1, ASH1L, PTK7, USP24, ERC2, FGF12, PLK4, RAPGEF1, DMAC2L, MAP4K1, KMT2A, JAG1, PARP10, PYGM, ANKK1, USP17L2, MAP3K2, ERCC4, SCYL3, SKP2, TRIB2, PRKCQ, KMT5C, KDM4C, SBK3, SMYD1, FLNC, ACKR1, PKN1, GPR141, TRPM6, PRKCH, PBK, BCL9, NCOR2, NTRK3, DGKI, EPHB6, OPRM1, PHKA1, ITGAV, WASL, ATM, FOXL2, SRPK2, ELP1, FAT3, CNKSR2, MPL, RUNX1, BRCA1, NSD3, KALRN, TAF1L, CSNK1A1L, TP73, IGF2R, KMT5A, DUSP16, MDM4, SH2B2, CDC14A, TAOK3, ZNF25, TLR10, KLHL4, PAK5, FLNA, PLCG1, PRICKLE2, ERBB2, IRAK2, ABCA1, INSRR, CEP290, MAPKAPK2, SMARCA4, PRICKLE1, AXL, ROS1, WNK3, FGFR4, MMP2, KMT2B, MAPK6, ORC4, NOTCH4, PIWIL1, MAP3K1, MYO18B, DIP2C, SENP2, LAMA4, EREG, ULBP2, SYK, TYRO3, THBS3, BORA, INPPL1, PARP8, CALML5, PRKACB, ITK, PDGFB, RPTOR, MTOR, TTN, EPHB1, PIK3CA, KDM2B, WEE2, DGKB, ESPL1, SOS2, FANCA, CDC45, MAPK1, IKBKB, RIPK1, CTNNA2, PMS1, RALBP1, JMJD7-PLA2G4B, BBS9, NFATC1, AAK1, COQ8B, GCK, KMT2C, RASGRF1, RGPD4, CDK15, TCF12, TP63, TGM3, TRIP10, PRKAG3, CDC42BPA, KIF1B, LMTK3, RAPGEF3, GLI2, ATR, BCR, TSSK4, EPHA3, DOT1L, PIK3C2B, PRAG1, PRKAR1A, ARNT2, MCF2L2, TPM2, ERBB4, RBPJ, MYD88, ALK, RPA4, PSMC4, NFAT5, PYGB, TLR9, DDB2, CTBP2, LNX1

Column: 13058_2015_642_MOESM10_ESM.docx-0-Table_S7_A
Genes (32): AKT3, TIPARP, CCND3, PYGO2, BRCA1, PTEN, IGF1R, CDK6, TP53BP2, MCL1, RB1, SCYL3, TTN, EGFR, SNTB1, MYC, NF1, CDKN2A, PIK3CA, ALMS1, HSP90AB1, TP53, CCNE1, LRP2, CCND2, KRAS, FZD6, JAK2, EXT1, TRIB1, DDR2, CCND1

Column: 13058_2015_642_MOESM7_ESM.xlsx-Mutated_genes_in_pathways-MAP4K1
Genes (18): SMAD1, KDR, NFAT5, DDB2, ERBB2, FGFR3, FGF12, CTBP2, PIK3CA, STAG2, CTNNA2, APAF1, INPPL1, LAMC3, GLI2, SETD1B, CALML5, PDGFB

Column: 13058_2015_642_MOESM7_ESM.xlsx-Mutated_genes_in_pathways-FGF12
Genes (24): FGFR3, PRKCH, NOS2, MAP3K1, CALML5, KMT5A, GLI3, PDGFB, ROCK1, ERBB2, JAG1, CTBP2, ERCC4, EREG, FN1, PIK3CB, KDR, IKBKB, PLCB2, APAF1, PPP1CB, FGFR4, E2F3, PIK3C2B

Column: 13058_2015_642_MOESM7_ESM.xlsx-Mutated_genes_in_pathways-FGFR3
Genes (23): ASH1L, ATM, IRAK1, FBXW7, RBPJ, PIK3C2B, CDC42, HSPA8, AREG, LRP2, SOS2, RPTOR, NFATC1, FLNA, CALML5, BMPR2, RPA4, PRICKLE2, FGFR4, MDM4, LAMA1, PPP2R5C, PIK3CA

Column: 13058_2015_642_MOESM7_ESM.xlsx-Mutated_genes_in_pathways-FGFR4
Genes (20): PHKA1, VEGFB, PIK3CB, NFATC1, PAK2, PRKCQ, RFNG, THBS3, FLNB, SKP2, LAMA4, FN1, PIK3CA, WNT3, KDR, ATM, DOT1L, ATR, IRAK2, RPS6KA3

Column: 13058_2015_642_MOESM7_ESM.xlsx-Mutated_genes_in_pathways-FLNA
Genes (14): PLCB2, INSRR, ESPL1, SKP2, BRCA1, ATR, VEGFB, MYD88, LAMB1, GDF5, PRKCZ, PIK3CB, PIK3CA, FLNC

Column: 13058_2015_642_MOESM7_ESM.xlsx-Mutated_genes_in_pathways-FLNB
Genes (12): ROCK2, PLCG1, PLCB2, THBS3, TP53, FN1, PTEN, PAK2, PPP2R5C, CDC42, ATM, PIK3CB

Column: 13058_2015_642_MOESM7_ESM.xlsx-Mutated_genes_in_pathways-FLNC
Genes (10): TP53, LAMA1, MAPKAPK2, SENP2, CDC45, PIK3CA, CDC42, PTEN, PDGFB, PLCG1

Column: 13058_2015_642_MOESM7_ESM.xlsx-Mutated_genes_in_pathways-RASGRP3
Genes (10): RAPGEF1, MAP2K7, PIP4K2C, PIK3CA, CDC42, PTEN, TP73, ROCK1, ESPL1, PIK3CB

Column: 13058_2015_642_MOESM7_ESM.xlsx-Mutated_genes_in_pathways-HSPA8
Genes (7): PIP4K2C, CDC25B, PIK3CB, PAK5, KDR, TP53, PRKAR1B

Column: 13058_2015_642_MOESM7_ESM.xlsx-Mutated_genes_in_pathways-IKBKB
Genes (6): PPP1CB, TP53, SOS2, LAMA4, WNT3, DGKZ

Column: 13058_2015_642_MOESM7_ESM.xlsx-Mutated_genes_in_pathways-MEF2C
Genes (5): RIPK1, DGKI, PAK5, NKD2, LAMB1
